Paper: PMC5736644
Source: Rummagene, which extracts columns of genes from supplementary tables. Genes are given as human symbols even where the study used another organism, and not in the table's order.

Column: 41598_2017_18222_MOESM2_ESM.xls-TABLE_1-Unnamed_1
Caption: All candidate genes (**1**)  Supplementary Dataset 1
Genes (134): ABHD12, ADAM9, ADAMTS10, ADAMTSL4, AGK, AGPS, ALDH18A1, APOE, ATOH7, B3GLCT, BCOR, BEST1, BFSP1, BFSP2, CHMP4B, COL11A1, COL18A1, COL2A1, COL4A1, COL7A1, CRYAA, CRYAB, CRYBA1, CRYBA2, CRYBA4, CRYBB1, CRYBB2, CRYBB3, CRYGB, CRYGC, CRYGD, CRYGS, CTDP1, CTNND2, CYP27A1, CYP51A1, DHCR7, EPG5, EPHA2, ERCC2, ESR1, EYA1, EZR, FBN1, FOXC1, FOXD3, FOXE3, FTL, FTO, FYCO1, FZD4, GALK1, GALT, GFER, GJA1, GJA3, GJA8, GNPAT, GSTM1, GSTT1, HMX1, HSF4, HYCC1, IDO1, IFNGR1, ITM2B, JAM3, KCNJ13, LCA5, LCT, LIM2, LMX1B, LRP5, MAF, MAN2B1, MIP, MTHFR, MVK, MYH9, NAT2, NDP, NECTIN3, NF2, NHS, NOG, OAT, OCRL, OPA3, PAX6, PEX10, PEX11B, PEX12, PEX13, PEX14, PEX16, PEX19, PEX2, PEX26, PEX3, PEX5L, PEX6, PEX7, PITX2, PITX3, PXDN, RAB18, RAB3GAP1, RAB3GAP2, RECQL4, RNLS, SC5D, SEC23A, SIL1, SIX5, SIX6, SLC16A12, SLC25A15, SLC2A1, SLC33A1, SLC7A14, SOX2, SRD5A3, SREBF2, TDRD7, TFAP2A, TGFB3, TMEM114, TMEM70, UNC45B, VIM, VLDLR, VSX2, WFS1, WRN
